Source: Rummagene, which extracts columns of genes from supplementary tables. Genes are given as human symbols even where the study used another organism, and not in the table's order.

Genes (12): CD19 CD33 CD37 CEACAM5 DLL3 ERBB2 FOLH1 FOLR1 GPNMB LAMP1 SDC1 TNFRSF8
Column: 13046_2017_Article_667.nxml--Antigen
Caption: endocytosis and autophagy can be deregulated, they can be considered as potential therapeutic targets [8**2**]  Trafficking, drug intracellular targets and bystander effects of ADCs that have received FDA approval or are enrolled in Phases II or III clinical trialCD30HER2CD33DLL3GPNMBCD79bCD19PSMAFOLR1CD37CD138MesothelinCEACAM5LAMP1

Paper: PMC5802061
